Paper: PMC12079860
Source: Rummagene, which extracts columns of genes from supplementary tables. Genes are given as human symbols even where the study used another organism, and not in the table's order.

Column: 13046_2025_3412_MOESM1_ESM.docx-0-Gene
Genes (12): ACTB, BOP1, C8orf82, FGF19, FOXD3, NKX2-4, NKX3-2, NRIP3, SPAG6, TAMALIN, TBX4, TSPYL5
